Paper: PMC10070455 (part 4 of 4)
Gene lists read by software from the paper's tables and supplementary files (Rummagene). Names were converted to human gene symbols, whatever the organism studied; row order is not kept.

Column: 41598_2023_32568_MOESM4_ESM.xlsx-MEME_PRcommon_Shuffled-motif_alt_id; 41598_2023_32568_MOESM4_ESM.xlsx-MEME_CRcommon_Shuffled-motif_alt_id
Caption: in that a condition-specific loop may have both common and condition-specific anchors (Supplementary Table **S4**)  Supplementary Table S4
Genes (227): ARNT2, ASCL1, ATF2, ATF3, ATF4, ATF6, ATF7, BACH1, BACH2, BATF, BATF3, BHLHE40, CDX1, CDX2, CDX4, CEBPA, CEBPB, CEBPE, CEBPG, CLOCK, CREB1, CREB3L4, CREM, E2F6, EGR1, EGR2, EGR3, EGR4, EHF, ELF1, ELF2, ELF3, ELF4, ELF5, ELK4, ERF, ERG, ESR2, ETS1, ETV1, ETV2, ETV4, ETV5, ETV6, FEV, FIGLA, FLI1, FOS, FOSL1, FOSL2, FOXA1, FOXA2, FOXA3, FOXB1, FOXC1, FOXC2, FOXD1, FOXD2, FOXE1, FOXF2, FOXG1, FOXI1, FOXK1, FOXK2, FOXL1, FOXN3, FOXO3, FOXO4, FOXO6, FOXP1, FOXP2, FOXP3, GABPA, GRHL1, GRHL2, GSC, GSC2, HES1, HES2, HES5, HES6, HES7, HEY1, HEY2, HIC2, HIF1A, HOXB13, HOXC13, IKZF1, IRF1, JDP2, JUN, JUNB, JUND, KLF10, KLF11, KLF14, KLF15, KLF16, KLF17, KLF2, KLF3, KLF4, KLF5, KLF6, KLF9, MAF, MAFA, MAFF, MAFG, MAFK, MAX, MAZ, MEF2A, MEF2B, MEF2C, MEF2D, MGA, MITF, MLX, MLXIPL, MNT, MXI1, MYC, MYCN, MYOD1, NFAT5, NFATC1, NFATC2, NFATC3, NFE2, NFE2L1, NFIB, NFIC, NFIX, NHLH1, OTX1, OTX2, PAX5, PBX2, PBX3, PITX1, PITX2, PITX3, PKNOX1, POU2F1, POU2F2, POU2F3, POU3F1, POU3F2, POU3F4, POU4F1, POU4F3, POU5F1, POU5F1B, PRDM1, PRDM4, RBPJ, RELA, RFX4, RHOXF1, RREB1, RUNX1, SIX2, SNAI1, SNAI2, SNAI3, SOHLH2, SP1, SP2, SP3, SP4, SP8, SP9, SPI1, SPIB, SPIC, SREBF1, STAT1, STAT3, TBP, TBX1, TBX15, TBX18, TBX2, TBX21, TBX3, TBX4, TBX5, TBX6, TCF3, TCF4, TCFL5, TEAD1, TEAD2, TEAD3, TEAD4, TFAP2A, TFAP2B, TFAP2C, TFAP2E, TFDP1, TFE3, TFEB, TFEC, TGIF2LY, THAP1, TP53, TP63, TP73, USF1, USF2, ZBTB14, ZBTB6, ZBTB7A, ZEB1, ZKSCAN5, ZNF135, ZNF140, ZNF148, ZNF24, ZNF263, ZNF384, ZNF449, ZNF460, ZNF75D, ZSCAN4

Column: 41598_2023_32568_MOESM4_ESM.xlsx-Unibind_10kb-collection; 41598_2023_32568_MOESM4_ESM.xlsx-Unibind_10kb-antibody; 41598_2023_32568_MOESM4_ESM.xlsx-Unibind_25kb-collection; 41598_2023_32568_MOESM4_ESM.xlsx-Unibind_25kb-antibody
Caption: in that a condition-specific loop may have both common and condition-specific anchors (Supplementary Table **S4**)  Supplementary Table S4
Genes (267): AR, ARNT, ASCL1, ATF2, ATF3, ATF4, ATF7, BACH1, BACH2, BATF, BATF3, BCL6, BCL6B, BHLHE22, BHLHE40, BMAL1, CDX2, CEBPA, CEBPB, CEBPD, CEBPG, CLOCK, CREB1, CREM, CTCF, CTCFL, CUX1, DUX4, E2F1, E2F4, E2F6, E2F7, E2F8, EBF1, EBF3, EGR1, EGR2, EGR3, EHF, ELF1, ELF3, ELF4, ELF5, ELK1, ELK4, EOMES, ERF, ERG, ESR1, ESR2, ESRRA, ETS1, ETV1, ETV4, ETV5, ETV6, FLI1, FOS, FOSL1, FOSL2, FOXA1, FOXA2, FOXA3, FOXJ2, FOXK1, FOXK2, FOXO1, FOXP1, GABPA, GATA1, GATA2, GATA3, GATA4, GATA6, GFI1, GFI1B, GLIS1, GLIS2, GLIS3, GRHL2, HAND2, HIC1, HIF1A, HINFP, HLF, HMBOX1, HNF1A, HNF1B, HNF4A, HNF4G, HOXA9, HOXB13, HSF1, HSF2, IRF1, IRF2, IRF3, IRF4, ISL1, JUN, JUNB, JUND, KLF1, KLF11, KLF12, KLF15, KLF16, KLF4, KLF5, KLF9, LEF1, LHX2, LHX9, MAF, MAFB, MAFF, MAFK, MAX, MECOM, MEF2A, MEF2B, MEF2C, MEF2D, MEIS1, MEIS2, MGA, MITF, MLX, MNT, MXI1, MYB, MYBL2, MYC, MYCN, MYF5, MYOD1, MYOG, NEUROD1, NEUROG2, NFE2, NFE2L2, NFIA, NFIB, NFIC, NFIL3, NFKB1, NFKB2, NFYA, NFYB, NFYC, NKX2-5, NKX3-1, NR1H2, NR1H3, NR1H4, NR2C1, NR2C2, NR2F1, NR2F2, NR2F6, NR3C1, NR4A1, NR5A1, NR5A2, NRF1, ONECUT1, ONECUT2, OSR2, OTX2, PAX5, PAX6, PBX1, PBX2, PBX3, PDX1, PHOX2B, PKNOX1, PLAG1, POU2F1, POU2F2, POU5F1, PPARG, PRDM1, PRDM4, RARA, RARG, RBPJ, REL, RELA, RELB, REST, RFX1, RFX2, RFX3, RFX5, RUNX1, RUNX2, RUNX3, RXRA, RXRB, SCRT1, SCRT2, SIX1, SIX2, SMAD2, SMAD3, SMAD4, SNAI2, SOX10, SOX13, SOX17, SOX2, SOX4, SOX6, SOX9, SP1, SP2, SP3, SP4, SPDEF, SPI1, SPIB, SREBF1, SRF, STAT1, STAT2, STAT3, STAT4, STAT5A, STAT5B, STAT6, TAL1, TBX21, TBX5, TBXT, TCF12, TCF3, TCF4, TCF7, TCF7L1, TCF7L2, TEAD1, TEAD3, TEAD4, TFAP2A, TFAP2C, TFAP4, TFDP1, TFE3, TFEB, THAP11, THRB, TP53, TP63, TP73, TWIST1, USF1, USF2, VDR, WT1, XBP1, YY1, YY2, ZFX, ZNF143, ZNF263, ZNF740
